Gene lists read by software from the paper's tables and supplementary files (Rummagene). Names were converted to human gene symbols, whatever the organism studied; row order is not kept.

Genes (5): ATP5PF F2 F3 F5 F7
Column: gels-09-00096.nxml--Formulation_Code
Caption: and prilocaine was dissolved in chloroform according to the formulation code as summarized in **Table 3**  Composition of the niosome in various formulationsSpan® 40F1F2F3F4F5F6F7

Paper: PMC9956187
